Source: Rummagene, which extracts columns of genes from supplementary tables. Genes are given as human symbols even where the study used another organism, and not in the table's order.

Genes (21): ATF4, BDNF, CALM1, CREB5, DDIT3, DDIT4, EGR1, EPAS1, FGF2, GADD45B, HIF1A, IFNB1, MAOA, NFATC4, NFKBIE, NGF, NTN4, PIM1, PLXNB1, PRKCD, SMAD4
Column: molcell-37-9-672.nxml--Gene
Caption: a fold-change threshold of 1.5 and 2, respectively, for microarray and real-time qPCR data (**Table 4**)  Average fold changes for 21 genes obtained from microarray and real-time qPCR at 3 and 24 h after MPP+ treatment3 hBDNFMAOANFKBIENTN4PLXNB1SMAD4CALM1CREB5EPAS1FGF2NGFPRKCDATF4DDIT3DDIT4EGR1GADD45BHIF1AIFNB1NFATC4PIM1

Genes (51): ABRAXAS2, ANKRD50, BDNF, BIRC2, BTAF1, CLDN1, CLDN12, CLK1, CNST, DDX21, DGKD, DLC1, EPRS1, ERRFI1, FAM13B, FERMT2, FGF2, FNDC3B, FOXO3B, GREM1, GRPEL2, HIVEP1, HNRNPDL, IFRD1, KLHL42, KPNA4, MAK16, MTMR9, NABP1, NAV3, NEDD4, NIFK, OTUD4, PDCD1LG2, POGZ, PRPF38B, PTPN11, RAB23, RCAN1, RSBN1, SCHIP1, SELENOI, SMAD7, SMG1, SPRTN, SPTY2D1, VCPKMT, ZBTB21, ZNF23, ZNF26, ZNHIT6
Column: molcell-37-9-672.nxml--Gene_symbol

Paper: PMC4179136
